Paper: PMC7933820 (part 1 of 4)
Gene lists read by software from the paper's tables and supplementary files (Rummagene). Names were converted to human gene symbols, whatever the organism studied; row order is not kept.

Column: EMMM-13-e13257-s004.xlsx-Erythrocytes-Gene_Names
Caption: of contamination with erythrocytes (Geyer et al, 2019; Fig 2A and B and Dataset **EV3**)  Dataset EV3  Click here for additional data file
Genes (27): ALAD, ALDOA, ANK1, BLVRB, BPGM, CA1, CA2, CAT, EPB41, GAPDH, HBA1, HBB, HBD, HBE1, HSPA8, LDHB, NIF3L1, PGK1, PNP, PRDX2, PRDX6, SELENBP1, SLC4A1, SOD1, SPTA1, SPTB, TPI1

Column: EMMM-13-e13257-s004.xlsx-Urine_pellets-Gene_Names
Caption: of contamination with erythrocytes (Geyer et al, 2019; Fig 2A and B and Dataset **EV3**)  Dataset EV3  Click here for additional data file
Genes (30): ACADM, ACTR2, ARPC2, ATP5F1D, ATP6V0D1, ATP6V1B2, CYB5A, ETFA, FKBP2, GSR, HADHA, HADHB, HIBCH, HNRNPC, HSD17B10, HSDL2, HSPD1, LMNA, MDH2, NDUFB7, NDUFS1, PDHB, PHB1, RPS25, SEPTIN9, SFPQ, SSB, STOML2, SUCLG2, TUFM

Column: EMMM-13-e13257-s006.xlsx-Columbia_PD_vs_PD--Gene_Names
Caption: when compared to controls (298 in Columbia cohort and 73 in LCC cohort) (Dataset **EV5**)  Dataset EV5  Click here for additional data file
Genes (283): ACVR1, ADAM8, ADAMTSL4, ADGRB3, ADGRL4, ADM, AGA, AIF1L, AMPH, APLP1, APOA1, APOA2, APOA4, APOC1, APOD, APP, ARF4, ARMH4, ART3, ASGR1, BAMBI, BCAN, BMPR2, BNC2, BSG, BTLA, C11orf52, C1orf159, C1orf56, C2, C4A, C5, C8A, CALCA, CAPNS1, CCL15, CCN1, CCN2, CCN3, CCN4, CCT3, CD163, CD27, CD300A, CD300E, CD300LG, CD320, CD34, CD59, CD5L, CD74, CD99L2, CDH1, CDH2, CDSN, CEACAM6, CEACAM8, CLEC5A, CLU, COL11A1, COL11A2, COL1A1, COL1A2, COL28A1, COL3A1, COL5A2, COPB2, CPB2, CPQ, CREB3L2, CREB3L3, CRIM1, CSF1, CSPG5, CSTA, CTBS, CTSB, CTSS, CXCL16, DCD, DCTN2, DEFB1, DLK1, DLK2, DLST, DMKN, EDNRB, EFHD1, ENPP7, EPCAM, EPDR1, F2, F2R, F5, FAM174A, FBLN5, FBN1, FCAMR, FCER1A, FCER2, FCMR, FGFR2, FGFR3, FXYD2, FZD8, GAA, GAS1, GASK1B, GGH, GP2, GPR37L1, GPRC5B, GPRC5C, GRN, GSPT1, GUSB, HABP2, HEG1, HRC, HRNR, HUWE1, IGF2, IGFBP5, IGFLR1, IL2RA, IL4R, INAFM2, INHBB, ITGB1, ITIH1, ITM2B, JSRP1, KAZALD1, KHSRP, KIR2DL1, KLKB1, KLRK1, KRT1, KRT16, KRT19, KRT80, LAIR1, LAMA4, LAMP2, LDLR, LDLRAD3, LEAP2, LEPR, LFNG, LPA, LRP1, LTBP1, LTBP2, LTBP3, LTBP4, LTBR, LY6D, LYPD1, LYPD2, MADCAM1, MANBA, MEGF9, MGAM, MMP2, MMP24OS, MMRN1, MOGAT2, MT1H, MT1X, MUCL1, MYLK, NAXE, NCAN, NCMAP, NENF, NGFR, NME1, NME2, NOTCH1, NOTCH3, NPNT, NPTN, NSFL1C, NUDT5, NUMA1, OMD, OMG, OSCAR, OSMR, PAPLN, PCSK1N, PDGFB, PDGFRA, PDIA5, PI15, PIK3IP1, PLAUR, PLBD2, PLS3, PON1, POTEJ, PPIB, PRDX5, PRELP, PRND, PROM2, PROS1, PRSS8, PTGER3, PTPRN, PTTG1IP, QSOX1, RAB2A, RAMP3, RNASE1, RNASE2, RNF167, RTN4, SCG2, SCNN1A, SCUBE2, SDF4, SELENBP1, SEMA4B, SERPINA3, SERPINC1, SHISA5, SHISA6, SHISA7, SLC28A1, SLC38A10, SLC44A2, SLURP1, SMO, SORT1, SPINK1, SPINK5, SPINT2, SPP1, SPPL2A, ST6GAL1, ST6GAL2, STAB1, STC1, SULF2, TAF10, TFF2, TFF3, TGFBR1, TGFBR2, TGOLN2, THBS1, THBS2, THBS4, TINAG, TLN1, TM9SF2, TMEM273, TMEM59, TNFRSF10C, TNFRSF11A, TNFRSF12A, TNFRSF14, TNFRSF17, TNFRSF1B, TOMM70, TRPM6, TTR, TTYH2, TXNL1, UBE2L3, UBE2N, URM1, VEGFC, VGF, VIT, VTCN1, WAS, WFDC1, WFDC2, XYLT1, YIPF3, YWHAH

Column: EMMM-13-e13257-s006.xlsx-Columbia_LRRK2_vs_LRRK2--Gene_Names
Caption: when compared to controls (298 in Columbia cohort and 73 in LCC cohort) (Dataset **EV5**)  Dataset EV5  Click here for additional data file
Genes (164): ABI3BP, ADAM9, ADGRG2, AGER, AHCY, ALPI, ANPEP, APOF, APOM, ARPC4, ARSF, ASAH1, ASS1, ATRN, AXL, BCAM, BGN, BID, C2CD2L, C6orf120, CACNA2D1, CADM1, CADM4, CALU, CANT1, CD160, CDH19, CDH20, CHMP5, COL5A3, COMP, COX6B1, CPM, CRB2, CTSA, CTSB, CTSC, CTSD, CTSH, CTSO, CTSZ, CUBN, DCBLD1, DCHS1, DNASE1, DNASE2, DNER, DPP4, DPP7, DSC3, EGFR, ENPEP, ENPP4, ENPP6, EPHB3, ERN1, FAM234A, FAT4, FCER2, FDX1, FGFR1, FGFR3, FKBP1A, FREM2, FSTL1, FUCA1, FUCA2, GALC, GALNT1, GBA1, GGT6, GLB1, GM2A, GPC4, GPD1, HEXA, HEXB, HLA-C, HLA-DRB1, HMCN1, HP, HSPD1, ICAM1, IL1R2, ISM2, ITFG1, KIRREL1, KLK1, KLRD1, LAMB2, LAMC1, LAMP3, LDLR, LRRC25, LY75, LYPD1, MADCAM1, MAN1B1, MAN2B1, MEGF8, MELTF, MRC2, MRGPRF, MST1, MYRF, NAGA, NAGLU, NAPSA, NCR3LG1, NEU1, NFASC, NPC1L1, NPR1, NTM, PCSK1N, PDGFRA, PDGFRB, PECAM1, PF4, PLA2G15, PLXDC1, PNP, PODXL, PODXL2, POTEF, PPT1, PRDX3, PTGR1, PTK7, PTPRK, PVR, QPRT, RNASET2, RTN4RL2, SDC4, SDF4, SEZ6L2, SIGLEC1, SLC17A5, SLC35F6, SLC39A14, SLC3A1, SLURP1, SMPD1, SMPDL3A, SMR3B, SORT1, SPOCK2, SPPL2A, STAB2, STOM, SYPL1, TAC3, TACSTD2, TCTN3, THBD, THBS1, TINAGL1, TMEM106A, TMEM106B, TMEM192, VPS4B, VWA1, VWF

Column: EMMM-13-e13257-s006.xlsx-Columbia_GBA_vs_GBA--Gene_Names
Caption: when compared to controls (298 in Columbia cohort and 73 in LCC cohort) (Dataset **EV5**)  Dataset EV5  Click here for additional data file
Genes (71): ACTG2, ACTR2, AHCY, AKR1C3, ALDH7A1, ANXA4, ANXA5, ANXA6, APEH, ATOX1, ATP5F1B, ATP6V1A, ATP6V1H, CAT, CD63, CMPK1, CNP, COX4I1, DDC, DDR2, DPEP1, EFEMP1, EFNA4, ESD, FAH, FDPS, FTCD, GDI2, GGT1, GLOD4, GOT1, GPX4, GSR, GSTO1, ICAM1, IDH2, MAMLD1, MME, MYH9, NECTIN2, NQO2, PACSIN2, PCDH12, PCYT2, PEPD, PHGDH, PPP2R1A, PRKAR2A, PSMA1, PSMC5, RAB10, RAB1B, RAB29, RAB7A, RACK1, RALB, RBP5, ROBO4, SDC2, SLC25A5, SORD, STOM, STX3, STXBP2, TPI1, TRIM47, TUBB4B, URM1, USP5, WDR1, XPNPEP2

Column: EMMM-13-e13257-s006.xlsx-LCC_PD_vs_PD--Gene_Names
Caption: when compared to controls (298 in Columbia cohort and 73 in LCC cohort) (Dataset **EV5**)  Dataset EV5  Click here for additional data file
Genes (72): ACAT1, ADAM9, ADGRG2, ADGRL4, AGRP, AKR1B1, ALB, ALDH8A1, ATP6V1F, BPNT2, C1R, CCT3, CDH6, CLN5, COBLL1, CPVL, CTSD, CTSO, DLK1, DNM2, DSTN, ERAP1, FAHD1, FAM133B, FUCA1, GALNT18, GFUS, HGFAC, HMCN2, HUWE1, IL18BP, KBTBD11, LEAP2, LGMN, LYPLA2, MGAT5, MMP7, MYOC, NFIC, OAF, PALS1, PAXX, PCDH12, PFN2, PHPT1, PPIB, PPT1, PRDX3, PRG2, RELT, RNASE1, RNASE2, RPL19, RRAS, SCPEP1, SERPINA5, SHISA2, SLC27A2, SLIT3, SPATA7, ST6GAL1, SULT1C2, SYTL4, TEC, TFIP11, THBD, TSPAN6, TYRO3, UBQLN1, USP5, VMO1, WDR7

Column: EMMM-13-e13257-s006.xlsx-LCC_LRRK2_vs_LRRK2--Gene_Names
Caption: when compared to controls (298 in Columbia cohort and 73 in LCC cohort) (Dataset **EV5**)  Dataset EV5  Click here for additional data file
Genes (103): AGA, AIF1L, ALPI, ANPEP, ARHGEF38, ARSA, ATP6AP2, B4GAT1, COL6A1, CPQ, CTBS, CTSA, CTSB, CTSC, CTSH, CTSL, CTSS, DNASE2, DPP7, ELAC2, ENPEP, ENPP4, ENPP6, EPDR1, EPHB6, FGL2, FLOT1, FTH1, FTL, FUCA1, GAA, GALC, GATM, GDPD3, GGH, GLB1, GLUL, GM2A, GNS, GP6, GPNMB, GRN, HEXA, HEXB, HSP90B1, HUWE1, IDS, IFI30, IGFBP2, ITIH4, LAMP1, LAMP2, LAMTOR1, LEAP2, LGALS3BP, LYPD6B, MAN2B1, MGAM, MME, MT1H, MT1X, NAGA, NAGLU, NAPSA, NAT8, NCSTN, NHLRC3, NID2, PCYOX1, PKM, PLA2G15, PLBD2, PRDX3, PSAP, PXDN, QPRT, RAB29, RETN, RNASET2, RNF13, RNF167, RTN4R, S100A2, S100A6, SELENBP1, SGSH, SIAE, SLC25A3, SLC3A1, SLIT3, SMPD1, SMPDL3A, SOD1, SPPL2A, STOM, SYPL1, TFF3, TM7SF3, TMEM106B, TMEM192, TUBA4A, VDAC2, WFDC2

Column: EMMM-13-e13257-s003.xlsx-Columbia-Gene_Names
Caption: runs of 45 min and using less than 100 μl of starting material (Dataset **EV2**)  Dataset EV2  Click here for additional data file
Genes (2177): A1BG, A2M, A2ML1, AARS1, ABCB1, ABCC2, ABHD14A, ABHD14B, ABI3BP, ACAA2, ACADM, ACAN, ACAT1, ACAT2, ACE, ACE2, ACLY, ACO1, ACO2, ACP2, ACP3, ACSM2B, ACTBL2, ACTG2, ACTN1, ACTN4, ACTR2, ACTR3, ACVR1, ACVR1B, ACY1, ACY3, ADAM10, ADAM22, ADAM8, ADAM9, ADAMDEC1, ADAMTS1, ADAMTS17, ADAMTSL2, ADAMTSL3, ADAMTSL4, ADGRB3, ADGRF1, ADGRF5, ADGRG1, ADGRG2, ADGRG6, ADGRL1, ADGRL2, ADGRL3, ADGRL4, ADH1C, ADH5, ADH6, ADIPOQ, ADIRF, ADK, ADM, ADRM1, AEBP1, AFM, AGA, AGBL3, AGER, AGRN, AGRP, AGT, AGTR1, AHCY, AHNAK, AHNAK2, AHSG, AIF1L, AIFM1, AK1, AK2, AKAP12, AKAP9, AKR1A1, AKR1B1, AKR1B10, AKR1C2, AKR1C3, AKR7A2, AKR7A3, ALAD, ALB, ALCAM, ALDH1A1, ALDH1A3, ALDH1L1, ALDH2, ALDH6A1, ALDH7A1, ALDH9A1, ALDOA, ALDOB, ALDOC, ALPI, ALPL, AMBP, AMN, AMPH, AMY1A, AMY2A, AMY2B, ANG, ANGPTL1, ANGPTL2, ANGPTL3, ANGPTL6, ANO6, ANP32A, ANPEP, ANTXR1, ANXA1, ANXA10, ANXA11, ANXA13, ANXA2, ANXA3, ANXA4, ANXA5, ANXA6, ANXA7, AOC1, AOX1, AP1B1, AP2B1, APCS, APEH, APEX1, APLP1, APLP2, APOA1, APOA2, APOA4, APOB, APOC1, APOC2, APOC3, APOD, APOE, APOF, APOH, APOL1, APOM, APP, AQP1, AQP2, ARF4, ARG1, ARHGAP1, ARHGAP18, ARHGDIA, ARHGDIB, ARHGEF10L, ARL15, ARL3, ARMC5, ARMH4, ARPC1A, ARPC1B, ARPC2, ARPC3, ARPC4, ARPC5, ARPC5L, ARRDC1, ARSA, ARSB, ARSF, ART3, ART4, ASAH1, ASGR1, ASGR2, ASL, ASPA, ASPDH, ASRGL1, ASS1, ATF6, ATF6B, ATIC, ATOX1, ATP12A, ATP1A1, ATP1B1, ATP5F1A, ATP5F1B, ATP6AP1, ATP6AP2, ATP6V0A1, ATP6V0A4, ATP6V0D1, ATP6V1A, ATP6V1B1, ATP6V1B2, ATP6V1D, ATP6V1E1, ATP6V1F, ATP6V1G1, ATP6V1H, ATRN, AXL, AZGP1, AZU1, B2M, B3GNT2, B3GNT3, B3GNT9, B4GALT1, B4GAT1, BAIAP2, BAIAP2L1, BAMBI, BANF1, BASP1, BBOX1, BCAM, BCAN, BCAS1, BCHE, BDH2, BGN, BHMT, BHMT2, BID, BIN1, BKGD, BLMH, BLTP2, BLVRA, BLVRB, BMPR2, BNC2, BOC, BOLA2, BPGM, BPIFB1, BPIFB2, BPNT1, BPNT2, BRME1, BROX, BSG, BST1, BST2, BTD, BTLA, BTN2A1, BTN2A2, BTNL3, C11orf52, C16orf89, C18orf63, C1QA, C1QB, C1QC, C1QTNF5, C1R, C1RL, C1S, C1orf116, C1orf159, C1orf56, C2, C2CD2L, C3, C4A, C4B, C4BPA, C4BPB, C5, C6, C6orf120, C7, C8A, C8B, C8G, C9, CA1, CA12, CA2, CA4, CAB39, CACNA1H, CACNA2D1, CADM1, CADM2, CADM3, CADM4, CALB1, CALCA, CALML3, CALML5, CALR, CALU, CAMP, CAND1, CANT1, CANX, CAP1, CAPG, CAPN1, CAPN2, CAPN5, CAPN7, CAPNS1, CAPS, CAPZA1, CAPZA2, CAPZB, CARD18, CARHSP1, CARMIL1, CASP14, CAST, CAT, CBR1, CC2D1A, CCDC149, CCL15, CCN1, CCN2, CCN3, CCN4, CCN5, CCS, CCT2, CCT3, CCT4, CCT5, CCT6A, CCT7, CCT8, CD109, CD14, CD151, CD160, CD163, CD163L1, CD177, CD200, CD209, CD248, CD27, CD276, CD2AP, CD300A, CD300C, CD300E, CD300LF, CD300LG, CD320, CD33, CD34, CD38, CD40, CD44, CD46, CD55, CD58, CD59, CD5L, CD63, CD7, CD74, CD82, CD83, CD84, CD9, CD93, CD99, CD99L2, CDA, CDC42, CDC42BPB, CDH1, CDH11, CDH13, CDH15, CDH16, CDH17, CDH19, CDH2, CDH20, CDH22, CDH3, CDH5, CDH6, CDH8, CDHR1, CDHR2, CDHR5, CDSN, CEACAM1, CEACAM19, CEACAM5, CEACAM6, CEACAM7, CEACAM8, CEL, CETP, CFB, CFD, CFH, CFHR1, CFHR2, CFHR4, CFHR5, CFI, CFL1, CFL2, CFP, CHCHD3, CHGA, CHGB, CHI3L1, CHL1, CHMP1B, CHMP2A, CHMP2B, CHMP3, CHMP4A, CHMP4B, CHMP4C, CHMP5, CHMP6, CHODL, CHP1, CILP, CILP2, CKB, CLCA4, CLEC14A, CLEC3B, CLEC4G, CLEC5A, CLEC7A, CLEC9A, CLIC1, CLIC4, CLMP, CLN5, CLPS, CLSTN1, CLSTN3, CLTB, CLTC, CLTRN, CLU, CLUL1, CMBL, CMPK1, CNDP1, CNDP2, CNN3, CNNM3, CNP, CNTFR, CNTN1, CNTN2, COCH, COL11A1, COL11A2, COL12A1, COL14A1, COL15A1, COL18A1, COL1A1, COL1A2, COL28A1, COL2A1, COL3A1, COL4A1, COL4A2, COL4A5, COL4A6, COL5A2, COL5A3, COL6A1, COL6A2, COL6A3, COL7A1, COLEC10, COLEC12, COMP, COMT, COPB2, CORO1A, CORO1B, COTL1, COX16, COX4I1, COX5B, COX6B1, CP, CPA4, CPB1, CPB2, CPE, CPM, CPN1, CPN2, CPNE3, CPNE8, CPPED1, CPQ, CPVL, CPXM1, CPXM2, CPZ, CR1, CRABP2, CRB2, CREB3L2, CREB3L3, CREG1, CRHBP, CRIM1, CRIP2, CRIPTO, CRISP3, CRISPLD2, CRK, CRKL, CRNN, CRP, CRTAC1, CRYAB, CRYBG1, CRYL1, CRYM, CRYZ, CSF1, CSF1R, CSPG4, CSPG5, CSRP1, CST2, CST3, CST4, CST5, CST6, CSTA, CSTB, CTBS, CTSA, CTSB, CTSC, CTSD, CTSF, CTSG, CTSH, CTSL, CTSO, CTSS, CTSV, CTSZ, CTTN, CUBN, CUTA, CXADR, CXCL12, CXCL16, CYB5A, CYB5R3, CYBRD1, CYCS, CYFIP1, CYP4A11, CYRIB, CYSTM1, CZIB, DAB2, DAG1, DAP, DBI, DBNL, DCBLD1, DCBLD2, DCD, DCDC2, DCHS1, DCN, DCTN2, DCXR, DDAH1, DDAH2, DDB1, DDC, DDR1, DDR2, DDT, DECR1, DEFA3, DEFA6, DEFB1, DGCR2, DHX9, DIRAS2, DKK3, DLD, DLK1, DLK2, DLST, DMBT1, DMKN, DNAH7, DNAJA2, DNAJC3, DNASE1, DNASE2, DNER, DNPH1, DPEP1, DPP3, DPP4, DPP7, DPT, DPYS, DPYSL2, DSC1, DSC2, DSC3, DSG1, DSG2, DSG3, DSP, DST, DSTN, DYNC1H1, DYNC1I2, DYNLL1, EAPP, ECHS1, ECM1, EDAR, EDNRB, EEF1A1, EEF1D, EEF1G, EEF2, EFCAB14, EFEMP1, EFEMP2, EFHD1, EFHD2, EFNA1, EFNA2, EFNA4, EFNA5, EFNB1, EGF, EGFR, EHD1, EHD3, EHD4, EIF3J, EIF5A, EIF6, ELANE, ELFN1, EMC10, EML2, EML4, ENDOD1, ENG, ENO1, ENOPH1, ENPEP, ENPP2, ENPP4, ENPP6, ENPP7, EPCAM, EPDR1, EPHA1, EPHA10, EPHA2, EPHA4, EPHA7, EPHB2, EPHB3, EPHB4, EPHB6, EPHX2, EPS8, EPS8L1, EPS8L2, ERAP1, ERBB4, ERMAP, ERN1, ERO1A, ERP44, ESAM, ESD, EVPL, EXTL2, EZR, F10, F11, F11R, F12, F13B, F2, F2R, F5, F7, F9, FABP1, FABP2, FABP3, FABP4, FABP5, FAH, FAHD1, FAM151A, FAM171A1, FAM174A, FAM234A, FAM3A, FAM3B, FAM3C, FAM3D, FASN, FASTKD3, FAT2, FAT4, FBLN1, FBLN2, FBLN5, FBLN7, FBN1, FBN2, FBP1, FBP2, FCAMR, FCER1A, FCER2, FCGBP, FCGR2A, FCGR3A, FCGR3B, FCGRT, FCMR, FCN2, FCRL1, FDPS, FDX1, FETUB, FGA, FGB, FGD2, FGFBP2, FGFR1, FGFR2, FGFR3, FGFR4, FGG, FGL1, FGL2, FKBP1A, FKBP3, FLG, FLG2, FLNA, FLNB, FLNC, FLOT1, FLOT2, FLRT1, FLRT2, FLRT3, FMOD, FN1, FOLR1, FOLR2, FREM2, FRK, FRZB, FSHB, FSTL1, FSTL3, FTCD, FTH1, FTL, FUBP1, FUCA1, FUCA2, FURIN, FXYD2, FZD1, FZD4, FZD8, G6PD, GAA, GALC, GALK1, GALM, GALNS, GALNT1, GALNT18, GALNT2, GALNT7, GANAB, GAPDH, GAS1, GAS6, GASK1B, GATM, GBA1, GBE1, GC, GCA, GCHFR, GCNT2, GDA, GDF15, GDI2, GDPD3, GFPT1, GFRA3, GFUS, GGACT, GGCT, GGH, GGT1, GGT6, GHR, GINM1, GIPC1, GIPC2, GK, GLA, GLB1, GLG1, GLIPR2, GLO1, GLOD4, GLRX, GLTP, GLUD1, GLUL, GM2A, GMFB, GMFG, GMPR2, GNA11, GNA13, GNAI1, GNAI2, GNAI3, GNAQ, GNAS, GNB1, GNB2, GNG12, GNG5, GNG7, GNPDA1, GNPTG, GNS, GOLIM4, GOLM1, GORASP2, GOT1, GP1BA, GP2, GP5, GP6, GPA33, GPC1, GPC3, GPC4, GPD1, GPD1L, GPHN, GPI, GPLD1, GPNMB, GPR180, GPR37L1, GPRC5A, GPRC5B, GPRC5C, GPT, GPX1, GPX3, GPX4, GRB2, GRHPR, GRN, GSN, GSPT1, GSR, GSS, GSTA1, GSTA2, GSTM1, GSTM2, GSTM3, GSTO1, GSTP1, GSTT1, GTF2IRD2, GUCA2A, GUCA2B, GUSB, H1-2, H1-5, H4C1, HAAO, HABP2, HAGH, HAL, HAMP, HARS1, HAVCR2, HBA1, HBB, HBD, HDAC4, HDAC6, HDGF, HDHD2, HDLBP, HEBP1, HEBP2, HEG1, HEPACAM2, HEXA, HEXB, HGD, HGFAC, HINT1, HK3, HLA-A, HLA-B, HLA-C, HLA-DMB, HLA-DRA, HLA-DRB1, HMCN1, HMCN2, HMGA1, HMGB1, HMGB2, HMGN1, HMGN2, HNMT, HNRNPA1, HNRNPA2B1, HNRNPD, HNRNPK, HOPX, HP, HPCAL1, HPD, HPGD, HPN, HPR, HPRT1, HPX, HRC, HRG, HRNR, HS6ST2, HSP90AA1, HSP90AB1, HSP90B1, HSPA13, HSPA1L, HSPA2, HSPA4, HSPA5, HSPA8, HSPA9, HSPB1, HSPD1, HSPE1, HSPG2, HTRA1, HTRA3, HUWE1, HYAL1, HYOU1, ICAM1, ICAM2, ICAM3, ICOSLG, IDE, IDH1, IDH2, IDS, IDUA, IFI27, IFI30, IFNAR1, IFNAR2, IFT25, IGDCC4, IGF1, IGF2, IGF2R, IGFALS, IGFBP2, IGFBP3, IGFBP4, IGFBP5, IGFBP6, IGFBP7, IGFLR1, IGL, IGLL1, IGLON5, IGSF11, IGSF8, IL10RB, IL12RB2, IL13RA1, IL17RA, IL18, IL18BP, IL1R1, IL1R2, IL1RAP, IL1RN, IL2RA, IL2RB, IL4R, IL6R, IL6ST, IMPA2, INAFM2, INHBB, INHBC, IQGAP1, IQGAP2, ISLR, ISM2, IST1, ITFG1, ITGA3, ITGAM, ITGAV, ITGB1, ITGB2, ITGB3, ITIH1, ITIH2, ITIH3, ITIH4, ITIH5, ITLN1, ITM2B, ITPRID2, IVL, IWS1, JAG1, JAM3, JAML, JCHAIN, JMJD8, JSRP1, JUP, KAZALD1, KCNE3, KCNQ2, KCP, KCTD12, KDM4C, KHK, KHSRP, KIAA0319L, KIAA1549, KIF12, KIF5B, KIR2DL1, KIR2DL3, KIRREL1, KIT, KL, KLK1, KLK10, KLK11, KLK13, KLK3, KLK6, KLK7, KLKB1, KLRB1, KLRD1, KLRK1, KNG1, KPNB1, KPRP, KRAS, KREMEN1, KRT1, KRT10, KRT13, KRT14, KRT16, KRT17, KRT18, KRT19, KRT2, KRT36, KRT4, KRT5, KRT6A, KRT6B, KRT7, KRT74, KRT77, KRT78, KRT8, KRT80, KRT83, KRT9, L1CAM, L1TD1, LAG3, LAIR1, LAIR2, LAMA3, LAMA4, LAMA5, LAMB1, LAMB2, LAMC1, LAMP1, LAMP2, LAMP3, LAMTOR5, LAP3, LASP1, LAYN, LBP, LCAT, LCN1, LCN2, LCP1, LDHA, LDHB, LDLR, LDLRAD3, LEAP2, LEPR, LFNG, LGALS1, LGALS3, LGALS3BP, LGALS7, LGALS9, LGMN, LHPP, LIFR, LILRA1, LILRA5, LILRA6, LILRB1, LILRB4, LIN7C, LIPA, LMAN2, LMNA, LMNB1, LMTK3, LOX, LPA, LPL, LPP, LRG1, LRP1, LRP10, LRP11, LRP12, LRP2, LRP3, LRRC15, LRRC19, LRRC25, LRRC47, LRRC57, LRRN4, LRRN4CL, LRRTM2, LSAMP, LSM3, LSR, LTA4H, LTBP1, LTBP2, LTBP3, LTBP4, LTBR, LTF, LUM, LY6D, LY6G6F, LY6H, LY75, LYN, LYPD1, LYPD2, LYPD3, LYPD6B, LYPLA1, LYPLA2, LYSMD3, LYVE1, LYZ, MADCAM1, MAG, MAMLD1, MAN1A1, MAN1B1, MAN1C1, MAN2A1, MAN2A2, MAN2B1, MAN2B2, MANBA, MANEA, MANSC1, MAOB, MAP4, MAPT, MARCKS, MARCKSL1, MARVELD2, MASP1, MASP2, MAT2A, MATN4, MBTPS1, MCAM, MDGA1, MDH1, MDH2, MDK, MEGF8, MEGF9, MELTF, MEP1A, MERTK, MFAP4, MFAP5, MFGE8, MGAM, MGAT1, MGAT5, MGP, MGST1, MIA2, MIA3, MIEN1, MIF, MILR1, MINPP1, MIOX, MITD1, MLEC, MME, MMP16, MMP2, MMP24OS, MMP7, MMP8, MMP9, MMRN1, MMRN2, MOCS2, MOG, MOGAT2, MPO, MPST, MPZL1, MRC2, MRGPRF, MSLN, MSN, MSRA, MST1, MT-CO2, MT1F, MT1G, MT1H, MT1X, MTHFD1, MTOR, MTPN, MTREX, MUC1, MUC13, MUC20, MUC4, MUC5B, MUC6, MUCL1, MVB12A, MVB12B, MVP, MXRA5, MXRA7, MXRA8, MYDGF, MYH9, MYL6, MYL9, MYLK, MYO1B, MYO1C, MYO1D, MYO5B, MYO6, MYOC, MYRF, MZB1, NAAA, NAGA, NAGK, NAGLU, NAMPT, NANS, NAP1L4, NAPA, NAPRT, NAPSA, NAXE, NBL1, NCAM1, NCAM2, NCAN, NCCRP1, NCMAP, NCR3LG1, NCSTN, NDRG1, NDRG2, NEBL, NECTIN1, NECTIN2, NECTIN3, NECTIN4, NEDD8, NEGR1, NELL1, NENF, NEO1, NEU1, NFASC, NFIB, NGFR, NHERF1, NHERF2, NHLRC3, NIBAN1, NID1, NID2, NIT2, NME1, NME2, NNT, NOTCH1, NOTCH3, NPC1L1, NPC2, NPEPPS, NPHS2, NPM1, NPNT, NPR1, NPR3, NPTN, NPTXR, NQO1, NQO2, NRAS, NRCAM, NRP1, NRP2, NRXN3, NSFL1C, NT5C, NTM, NTRK1, NTRK2, NUCB1, NUCKS1, NUDT1, NUDT4, NUDT5, NUMA1, NUTF2, NXNL1, OAF, OGFOD3, OGN, OIT3, OLA1, OLFM1, OLFM4, OLR1, OMD, OMG, OPCML, OPLAH, OR5K4, ORM1, ORM2, OSBP, OSCAR, OSMR, OTUB1, OXSR1, P2RX4, P4HB, PA2G4, PABPC1, PACSIN2, PACSIN3, PADI4, PAFAH1B1, PAFAH1B2, PAFAH1B3, PAH, PAK2, PALS1, PAM, PAPLN, PAPPA2, PARD3B, PARD6B, PARK7, PATJ, PAXX, PBLD, PCBD1, PCBP1, PCBP2, PCDH1, PCDH12, PCDH17, PCDH19, PCDH7, PCDH9, PCDHA10, PCDHA11, PCDHB5, PCDHGA2, PCDHGC3, PCDHGC5, PCK1, PCK2, PCOLCE, PCOLCE2, PCSK1N, PCYOX1, PCYT2, PDCD10, PDCD1LG2, PDCD6, PDCD6IP, PDGFB, PDGFRA, PDGFRB, PDIA3, PDIA4, PDIA5, PDLIM1, PDLIM5, PDXK, PDZK1, PDZK1IP1, PEA15, PEAR1, PEBP1, PEBP4, PECAM1, PEF1, PEPD, PF4, PFKL, PFN1, PFN2, PGA3, PGAM1, PGC, PGD, PGK1, PGLS, PGLYRP1, PGLYRP2, PGM1, PGM3, PGRMC1, PHF6, PHGDH, PHPT1, PI15, PI16, PI3, PI4K2A, PIANP, PIAS4, PIGR, PIK3IP1, PILRA, PIP, PIP4K2A, PKD1, PKLR, PKM, PKP1, PLA2G15, PLAT, PLAU, PLAUR, PLBD1, PLBD2, PLCD1, PLD3, PLEKHB1, PLEKHG3, PLG, PLGLB1, PLIN3, PLOD3, PLP2, PLS1, PLS3, PLXDC1, PLXDC2, PLXNB1, PLXNB2, PLXND1, PNP, PNPLA8, PNPO, PODXL, PODXL2, POMGNT1, PON1, POR, POTEF, POTEJ, PPA1, PPIA, PPIB, PPIC, PPL, PPP1CA, PPP1CB, PPP1R7, PPP2R1A, PPP2R5A, PPT1, PPT2, PRCP, PRDX1, PRDX2, PRDX3, PRDX5, PRDX6, PRELP, PRG2, PRH1, PRKAG1, PRKAR2A, PRKCSH, PRND, PRNP, PROC, PROCR, PROM1, PROM2, PROS1, PROZ, PRR4, PRSS2, PRSS23, PRSS27, PRSS8, PRTN3, PSAP, PSAT1, PSCA, PSMA1, PSMA2, PSMA3, PSMA4, PSMA5, PSMA6, PSMA7, PSMB1, PSMB2, PSMB4, PSMB5, PSMB6, PSMB8, PSMC2, PSMC5, PSMD2, PSMD9, PSME1, PSPH, PTER, PTGDS, PTGER3, PTGES3, PTGFRN, PTGR1, PTGR2, PTK7, PTPA, PTPN13, PTPRB, PTPRD, PTPRF, PTPRG, PTPRJ, PTPRK, PTPRM, PTPRN, PTPRO, PTPRS, PTPRZ1, PTTG1IP, PVALB, PVR, PVRIG, PXDN, PYGL, PZP, QDPR, QPCT, QPRT, QSOX1, RAB10, RAB11FIP1, RAB14, RAB1A, RAB1B, RAB25, RAB27A, RAB27B, RAB29, RAB2A, RAB35, RAB3B, RAB3D, RAB4A, RAB4B, RAB5A, RAB5B, RAB5C, RAB7A, RAB8A, RAB8B, RAC1, RACK1, RAD23B, RALA, RALB, RAMP3, RAN, RAP1B, RAP1GAP, RAP2B, RARRES1, RARRES2, RBBP9, RBKS, RBP1, RBP4, RBP5, RCN3, RDX, RECK, REG1A, REG3A, RELT, RENBP, RETN, RFC4, RGMA, RHCG, RHOA, RHOC, RHOF, RHOG, RIDA, RNASE1, RNASE2, RNASE3, RNASE4, RNASE7, RNASET2, RNF128, RNF13, RNF149, RNF150, RNF167, RNF180, RNF213, RNH1, RNPEP, ROBO4, ROR1, ROR2, RP2, RPL11, RPL12, RPL13, RPL29, RPL3L, RPL4, RPL7A, RPL8, RPLP0, RPLP2, RPN1, RPS12, RPS14, RPS19, RPS2, RPS28, RPS4X, RPS6, RPS8, RPSA, RRAS, RRAS2, RSPO3, RTN4, RTN4R, RTN4RL2, S100A10, S100A11, S100A12, S100A13, S100A14, S100A16, S100A2, S100A4, S100A6, S100A7, S100A7A, S100A8, S100A9, S100P, S1PR1, SAA4, SACK1E, SAMM50, SBSN, SCARA5, SCARB2, SCEL, SCG2, SCGB1A1, SCGB1D2, SCIN, SCN1B, SCN3B, SCNN1A, SCNN1G, SCPEP1, SCRN1, SCRN2, SCUBE1, SCUBE2, SDC1, SDC2, SDC4, SDCBP, SDCBP2, SDF4, SDK1, SECTM1, SELENBP1, SELENOF, SELENOP, SELL, SEMA4A, SEMA4B, SEMA5A, SEMA7A, SEMG1, SEMG2, SERBP1, SERPINA1, SERPINA12, SERPINA3, SERPINA4, SERPINA5, SERPINA6, SERPINA7, SERPINB1, SERPINB12, SERPINB13, SERPINB2, SERPINB3, SERPINB4, SERPINB5, SERPINB6, SERPINB7, SERPINB8, SERPINC1, SERPIND1, SERPINF1, SERPINF2, SERPING1, SERPINI1, SET, SEZ6L2, SF3B2, SFN, SFPQ, SFRP1, SFRP4, SGSH, SH3BGRL, SH3BGRL3, SH3GL1, SHBG, SHISA5, SHISA6, SHISA7, SHMT1, SHPK, SHROOM3, SIAE, SIGLEC1, SIGLEC14, SIPA1L1, SIRPA, SIRPB1, SIRPB2, SKP1, SLAMF1, SLAMF8, SLC10A3, SLC12A1, SLC12A2, SLC12A3, SLC13A2, SLC13A3, SLC15A2, SLC17A5, SLC22A2, SLC22A5, SLC22A6, SLC22A8, SLC23A1, SLC25A3, SLC25A5, SLC26A4, SLC28A1, SLC2A2, SLC2A5, SLC35F6, SLC36A2, SLC38A10, SLC39A14, SLC39A5, SLC3A1, SLC3A2, SLC44A2, SLC44A4, SLC47A1, SLC4A4, SLC5A1, SLC5A10, SLC5A12, SLC5A2, SLC6A19, SLC6A8, SLCO5A1, SLIT1, SLITRK1, SLITRK4, SLITRK5, SLK, SLPI, SLURP1, SMARCA5, SMIM24, SMIM5, SMO, SMPD1, SMPDL3A, SMPDL3B, SMR3B, SNAP23, SNCG, SNED1, SNX18, SNX3, SOD1, SOD2, SOD3, SORD, SORL1, SORT1, SOST, SPAG9, SPARC, SPARCL1, SPINK1, SPINK5, SPINK7, SPINT1, SPINT2, SPOCK1, SPOCK2, SPP1, SPP2, SPPL2A, SPRR1A, SPRR1B, SPRR2A, SPRR2D, SPRR2F, SPRR3, SPTAN1, SRGN, SRI, SSB, SSC5D, ST13, ST14, ST3GAL6, ST6GAL1, ST6GAL2, STAB1, STAB2, STC1, STIP1, STK24, STMN1, STOM, STRADB, STX3, STX7, STXBP2, SUB1, SULF2, SULT1A1, SULT1C2, SUMF1, SUMO2, SUSD2, SUSD5, SYNPO2, SYPL1, TAC1, TAC3, TACSTD2, TAF10, TAGLN2, TALDO1, TAOK1, TAX1BP1, TBC1D10A, TBCA, TCF24, TCN1, TCN2, TCP1, TCTN3, TEC, TEX101, TF, TFF1, TFF2, TFF3, TFIP11, TFPI, TFPI2, TGFBR1, TGFBR2, TGFBR3, TGM1, TGM2, TGM3, TGM4, TGOLN2, THBD, THBS1, THBS2, THBS4, THSD7A, THY1, TIMP1, TIMP2, TINAG, TINAGL1, TJP1, TJP2, TKFC, TKT, TLN1, TLR2, TM7SF3, TM9SF2, TMED1, TMED4, TMED9, TMEM106A, TMEM106B, TMEM132A, TMEM192, TMEM198, TMEM25, TMEM273, TMEM59, TMPRSS11D, TMPRSS11E, TMPRSS13, TMPRSS2, TMT1A, TNC, TNFRSF10C, TNFRSF11A, TNFRSF12A, TNFRSF14, TNFRSF17, TNFRSF1A, TNFRSF1B, TNFRSF8, TNR, TNXB, TOLLIP, TOM1, TOM1L1, TOMM70, TOR1AIP2, TP53I3, TPD52, TPD52L2, TPI1, TPM1, TPM3, TPM4, TPMT, TPP1, TPST2, TPT1, TREH, TREM2, TRHDE, TRIM47, TRIP10, TRPM6, TSG101, TSLIG1, TSPAN1, TSTD1, TTC38, TTN, TTR, TTYH2, TTYH3, TUBA1B, TUBA4A, TUBB, TUBB2A, TUBB4B, TWF1, TWSG1, TXN, TXN2, TXNDC17, TXNDC5, TXNL1, TXNRD1, TYMP, TYRO3, UBA1, UBE2L3, UBE2N, UBE2V1, UBL3, UBQLN1, UBQLN2, UCHL1, UEVLD, UFD1, UGDH, UGP2, ULBP3, ULK3, UMOD, UNC5C, UPB1, UPK2, UPK3A, URB1, URM1, USP14, USP5, VAMP2, VAMP8, VAPA, VASN, VASP, VAT1, VCAM1, VCAN, VCL, VCP, VDAC1, VDAC2, VDAC3, VEGFC, VGF, VIL1, VIM, VIT, VMO1, VNN1, VPS25, VPS28, VPS29, VPS35, VPS37B, VPS37D, VPS4A, VPS4B, VSIG2, VSIG4, VSIR, VSTM1, VTA1, VTCN1, VTN, VWA1, VWA7, VWF, WARS1, WAS, WASF2, WASL, WDR1, WFDC1, WFDC2, WIPF2, WNK1, XPNPEP1, XPNPEP2, XYLT1, YBX1, YBX3, YES1, YIPF3, YWHAB, YWHAE, YWHAG, YWHAH, YWHAQ, YWHAZ, ZDBF2, ZDHHC1, ZG16B, ZGRF1, ZNF185, ZNF790, ZP3, ZYX
